Gene lists read by software from the paper's tables and supplementary files (Rummagene). Names were converted to human gene symbols, whatever the organism studied; row order is not kept.

Genes (126): IL18, TOP2A, NAPSA, LIMD2, MKI67, MMP8, CXCL13, NPC2, PSMB10, TAGLN, CFD, AURKB, FAM110A, NAMPT, IL6, CXCL2, CD2, IL1R2, CST7, PELI1, THBS1, CYP7B1, CXCL9, ARG1, SLPI, TNC, HIPK1, MOB1A, CFP, CXCL10, IL1RN, ARG2, MAP4K1, TRIM5, IGFBP3, WDR26, IER3, PLAC8, TIMP1, F10, CCL2, SPRR3, CSTB, COMT, IFI27L1, HP, RGS1, SOCS2, UBD, PNP, ACP5, CCL7, PNLIP, SHISA5, GZMB, CCR1, MYC, VIP, DLX5, PLD1, CCNB2, TNFAIP8, RARRES2, ADCY4, SLC6A6, CYTIP, CCN2, GPX1, LY75, PSME2, CASP7, FPR2, CD93, ADAMTS1, IL6R, FCGR3A, UPP1, IL7R, ABI3, HAL, MSRB1, IL1B, TREX1, COL1A1, FCGR1A, CNN2, IL18R1, ISG15, TTK, TGFBI, TLR8, IL10, GADD45B, LGALS1, LDHA, NINJ1, CLEC4D, IFNG, ANGPTL4, ACOD1, PIM1, RNF19B, SAA2, PTPRO, CCR2, OSTF1, LAMP2, PTBP3, LRRFIP1, CTSE, COL4A1, RNASET2, DNAAF10, CXCL1, SDC1, CFHR1, SELP, FOLR2, PTGS2, CLEC4E, HMGB2, HIF1A, IGSF6, SMPDL3A, RNF149, SLC31A1
Column: pone.0157754.s005.xlsx-Acute_vs_pEAE-Upregulated_genes
Caption: genes upregulated and downregulated in the two mouse EAE models can be found in **S4 Table**  Comparison between gene expression in EAE and pEAE.(XLSX)  Click here for additional data file

Genes (312): LIPA, CEBPB, EIF2AK2, HMOX1, IGFBP7, MMP12, APOD, CAPG, DNA2, DNASE2, IRF1, CCR5, LILRB4, CFH, APOE, B2M, PLBD1, CDKN1A, PLCG2, MDFIC, VAMP8, CASP4, C1QB, TAP1, LILRB3, C3, AASS, ITGB2, CD53, SAMHD1, PGLYRP1, SRGN, SP100, C1QC, HPGD, HCK, CYBA, LCP1, OTULINL, VASP, LY6E, GPR65, MAN2A1, LHFPL2, GBP2, GRN, CXCL12, GBP3, PTPN1, LGALS3BP, LRG1, LYL1, MVP, IFIT3, TNFAIP2, CEBPD, CD48, PLIN2, LGALS3, CASP8, CTSD, HDC, RAC2, LOX, PYCARD, ITGAM, IL4R, PSME1, DTX3L, IRF7, C1QA, IFITM2, GNA15, IFIT2, OSMR, TRIM25, CP, ENTPD1, INPP5D, IFIH1, CYP1B1, CCL5, ICAM1, TSPAN4, ADAM8, MSR1, GCH1, FAS, IL18BP, TYROBP, ARHGAP25, NPL, MAN2B1, S100A8, CD52, CD44, GMFG, IRF9, EDEM1, LY86, IFNGR1, IRGM, PNPLA2, IFITM1, BIRC3, SASH3, STAT3, PLSCR1, MYO1F, TAGLN2, IFIT1, PTX3, GUSB, VWF, CD74, MGP, GIMAP4, PLIN4, TGM2, LTBR, SLC66A3, PABPC1, DCN, TRAFD1, MRC1, ANPEP, LCN2, CHI3L1, NCF2, RHOJ, DAPP1, SOCS3, LGALS9, SERPINB9, RHOH, TXNIP, AHNAK, GLIPR1, ZBTB16, IRF5, ANXA1, LAT2, S100A4, SULT1A1, PLD4, ALOX5AP, ANXA4, CD302, S100A11, CCL8, CSF3R, GLIPR2, TAPBP, RNASE4, DAB2, P2RY6, ABCA1, ARPC1B, PLP2, CALHM2, VAV1, CSF1R, APBB1IP, IFITM3, PTPN6, SERPING1, SGK1, DHRS1, TGFB1, CEBPA, GBP6, IFI35, IQGAP1, FERMT3, TRIM21, XDH, STAT6, TNFRSF1B, TGIF1, CTSS, FGL2, PSMB8, VCAM1, CD86, ZFP36L2, HHEX, ACKR1, ST14, IL1A, SYK, CCL3, UNC93B1, CXCL16, KLHL6, TLE3, PROS1, GGTA1, EMP1, CRIP1, LYN, TGFBR1, CASP12, TNFRSF1A, PTPN18, NFKBIZ, LCP2, CD14, CORO1A, TMEM176A, LTB, CASP1, LY6S, FCER1G, GPSM3, C3AR1, CTSH, RSAD2, GNS, PLEK, SERPINE1, NCKAP1L, LAPTM5, CYBB, JUNB, ARL11, PTAFR, TLR6, FN1, FXYD5, AIF1, RASA4, CD37, MYD88, PLSCR2, WAS, PTPN22, ITGAL, NCF4, CH25H, RBM3, HCLS1, S100A9, ANTXR2, PSMB9, MPEG1, PROCR, PRSS23, IL1R1, AMPD3, MAFB, ARHGDIB, TIFAB, USP18, ANXA3, CTSZ, UBA7, PYGL, FLI1, KLF6, CCN1, C4A, FKBP5, ANXA2, NFKBIA, BST1, ADGRE1, FCGR1A, MYLK, IER2, MGST1, CMTM7, EZR, TMEM86A, HSPB1, GBP1, BTG1, EMP3, TLR3, TENT5C, TSPO, CD68, FCGR2B, NAAA, ATF3, NEK6, IRF8, SLC11A1, NUPR1, HK2, MAP3K8, SKAP2, LCK, C2, DOCK8, LBP, TMEM176B, IL13RA1, CSF2RA, CLIC1, PLAUR, DOCK2, IFI30, PTPRC, APOBEC1, MSN, STAT1, SPI1, PRKCD, CTSC, S100A6, LSP1, FRRS1
Column: pone.0157754.s005.xlsx-Acute_vs_pEAE-Unnamed_1
Caption: genes upregulated and downregulated in the two mouse EAE models can be found in **S4 Table**  Comparison between gene expression in EAE and pEAE.(XLSX)  Click here for additional data file

Genes (932): MMP19, LY9, WDR62, CD151, IDH2, LACC1, IL3RA, IL10RB, RNPEP, ITIH2, SCPEP1, PM20D1, PSD4, GPR179, ALDH6A1, MET, MYO1C, KLHL36, STARD13, TEP1, SLC39A11, RUNX1, PML, MR1, SCARA3, PDCD1, ITM2C, PARP10, CHST11, ABCC4, GALNT7, GALNS, ADD3, EVA1C, HTRA3, TUFT1, TIPE2, LDHD, HPSE, COX6B2, UCP2, MLXIPL, IRAK3, IL17RA, MFNG, HTR3A, CDO1, MDC1, PLCE1, DCXR, PER2, TMCO4, NET1, PARP12, INCA1, PARP9, CCDC88B, MYOF, PTGS1, FGD2, CD33, ADAMTSL3, FARP1, PRRX2, GSTP1, TMEM106A, SH2B2, BMPR1B, VAMP5, MAP7, TNFRSF11A, LYST, RBP1, PIK3R5, STEAP4, SLAMF8, CD109, DAAM2, MIDEAS, TLR2, ZFAND4, BAZ1A, TMC6, ENTREP1, XBP1, JCHAIN, TCAF2, PAOX, ANO1, LRRC3, ARHGAP19, AEBP1, PAQR5, AGER, KYAT3, CD300LB, FAM167A, RASAL3, VWA5A, TLN1, CCHCR1, ITGB5, MN1, PDE3B, HPGDS, ARHGAP9, PIK3CG, SLC12A7, ADAM15, AMOTL2, RIDA, MILR1, LRRC25, GJB6, NLRP3, PARVG, ZFP36, CD22, APLNR, CST3, SLC44A2, LRRK1, DDR2, TOR3A, HVCN1, SSH2, SYNPO2, TNPO1, PPP1R3B, PLCB2, P3H2, EPHB4, UCMA, HSD3B7, FKBP14, RASL11A, LEFTY1, LMO2, ABCG2, SLAMF9, SEC24D, GSTK1, BIN2, PAX6, LPIN3, ITPR3, AGMO, STING1, AGPAT2, EHD2, ID4, LPCAT1, SUN2, OAT, TBXAS1, IL21R, ITGAX, TPP1, FMO2, RHOU, CYSLTR1, SLC2A9, SLC25A34, MAMDC2, TRIB1, CNR2, SDC4, DPT, ANO6, NEURL3, TRPV4, FMN1, SLC8B1, NFAM1, LRGUK, MTHFD2, MICAL1, COL18A1, RFLNB, ETNPPL, ARL4D, NRP2, GALM, CEBPG, BCAT2, EDN1, ARRDC1, FGF2, RBPMS, STK10, BHLHE41, CD34, EPSTI1, ITGA5, TMEM37, RCBTB2, HACD4, PTBP3, SLC16A3, NAALAD2, RINL, WDFY4, PRPS2, POSTN, NFYA, CRYM, NXN, SGK3, PLCL1, TRIM47, KLRG2, ETFBKMT, MKNK2, STARD8, TGFBR2, CFLAR, AMDHD2, SOX9, SMARCD2, SP110, P4HA3, CD180, TEX11, ITPK1, MUC1, CAVIN1, IL16, CRTAP, VIM, PDLIM4, PPP1R14B, CX3CR1, NFATC1, RAB32, PHGDH, PAWR, MAPKAPK3, ITGB7, SELENBP1, GPX3, ASPG, PLIN3, NT5DC1, SLC25A13, ID3, CCL4, COL23A1, ZC3H12A, CRLF1, STAB1, FES, SLC7A2, FAM167B, CCDC102A, MBD4, MMP11, HHATL, FHOD1, ECM2, KLF15, YAP1, HERC6, LXN, RAI14, SELPLG, EPHX1, SFRP4, SOAT1, BTG2, NAGA, ITIH5, NIBAN1, CRACR2B, ZBTB42, TMEM144, ARID5B, ABHD15, PTTG1IP, CTSO, ADAMTSL1, NLRC3, FMNL3, TGFBR3, CCN5, GRAP, CPNE3, ARL5C, GFPT2, MYO1G, MRGPRF, MOCOS, ACVRL1, SLC37A1, DHRS3, RIN2, GPS2, PDPN, ZMYND15, MFSD11, PLA1A, MTR, EBI3, SPON1, SORBS1, DUSP1, TNIP2, NBL1, GAB2, ERLIN2, ADAMTS9, CCL19, ZC3HAV1, IRAK4, MPZ, HCST, MXRA8, C1QTNF5, LAMA3, CLEC5A, JADE2, EFEMP2, RNF144B, MS4A7, FAM107A, FLNA, PARP4, DNM2, TAPBPL, CCRL2, PPARG, FAM180A, SMAD6, DBI, IL6ST, TBC1D5, TMEM154, GIPR, ARAP1, ADA, FREM3, TEAD1, PARP3, CNDP2, PLXNC1, AHR, TBC1D2B, DPP7, LPL, RHPN2, HS3ST3B1, PI16, ECEL1, UBE2L6, DNAAF3, PLA2G7, PDLIM1, ANGPT1, ZFP36L1, SUCLG2, ST6GAL1, COLEC12, RENBP, SUMF1, IRAK2, TXLNB, SHMT1, IL36R, GPR160, PTK2B, SLC2A4, ACSF2, CRLF2, RAB3IL1, SNAP23, TNS3, PLEKHA4, MEF2C, PNPLA7, CFB, SULF1, FZD7, BCL6, BMP6, GLUL, FUCA1, PXN, LAG3, H6PD, CAPN3, ITPRIPL2, HFE, B3GNT7, GPAM, PLSCR4, SLC5A5, HLX, COL16A1, GALNT12, AKNA, SLC7A8, MAN2B2, HEXB, PGM5, MID1, DPYD, IL10RA, COL1A2, PHYHD1, PAMR1, GPT2, MAPK4, LIPH, BGN, RGS14, COL4A5, GCNT2, MERTK, CLCF1, TM4SF1, GALNT15, DDIT4, DMPK, TNS1, SNX20, SH3TC1, LRRC9, FAM111A, BLNK, PRELP, PALD1, LPXN, SLC22A4, CDK5RAP3, CSF1, SLC25A24, PARP14, NQO1, PRCP, PMAIP1, STK32A, AFF1, SNAI2, PADI2, GPNMB, IGF1, PLXNB2, SLC39A14, SLC1A5, ARRDC2, PRELID2, SYNM, AIM2, NAGLU, PLEKHH2, LTC4S, RREB1, CD84, SAMSN1, ANKRD13A, NAPRT, BAMBI, ID1, AGT, AKAP13, TICAM1, COTL1, IGDCC3, SLC15A3, PER1, SORBS2, COL6A3, DMP1, FAM20A, IRAG2, CD63, AMZ1, A2M, THEMIS2, USP2, ABCG1, NUDT6, ACER2, DGKA, SLC43A3, ART3, ELK3, LUM, FLNC, PLXDC1, MAF, FGR, VIPR2, DAP, CMKLR1, F13A1, BDH2, PPL, ATF5, ADCY7, OGDHL, STON1, CD9, PBXIP1, TLR7, TTC38, POLR3E, PXMP2, IQGAP2, ABCC3, PLA2G5, C1QTNF3, NRROS, CXCR4, LONRF3, TSC22D4, CAMK1, C1S, MAFK, EYA4, CYTH4, USP53, TPCN2, CD274, APOC1, ITPKB, SREBF1, ARHGEF37, NOTCH2, FYB1, IL2RG, LGMN, MLXIP, ADAP2, LPAR5, APOBR, HSPA1B, TLR4, IKZF1, FBLN2, ARHGAP30, SAMD9L, MDFI, TFPI, SVIL, ANKS1A, CARD9, RAB29, TNFRSF14, AOX1, HOGA1, CDH19, STXBP2, MFSD1, SPP1, AK3, SLC67A1, SDF2L1, THBS2, SFPQ, CLK1, RAB3D, FXYD1, MLC1, RIGI, HEXA, PIK3R6, WNT9A, STOM, CXCL14, SPRR1A, ACACB, CDK5RAP2, S100A1, SLA, SOWAHC, PIK3AP1, KCNS1, HEY2, BATF3, MRC2, P2RX4, DENND4C, TNFSF8, NUAK2, GBP7, KLF4, FNIP2, XAF1, MCOLN3, PADI1, TRPV2, KIRREL2, MYBPC1, PXYLP1, NRP1, DDO, GBGT1, TRIM14, CD80, STRA6, ASB10, PDGFRL, RTTN, GSDMD, CRELD2, LST1, FMOD, VAT1, ABHD14B, ADGRG6, MLPH, ITPRIPL1, HAVCR2, EIF4EBP1, P4HA2, ATP6V0D2, TNFSF12, RPS6KA1, HSPA5, LRRN4CL, OLFML3, IKBKE, GBP5, SERINC3, MAP3K14, GPR157, ACSS3, ICOSLG, ATP11A, IL6R, ILDR2, SLC16A2, TCN2, ELF4, ABCA9, DOK3, CREG1, PLXND1, TEC, SH3BP2, PLA2G3, COQ8B, GOLM1, STEAP3, PPP1R18, CLU, PAPSS2, PALLD, TCEA3, NLRC5, MAOB, B3GNT8, HELZ2, CSF2RB, FKBP7, PTPRJ, ERAP1, RORC, SIGLEC1, SOCS6, RNF125, EFEMP1, LRRC8A, RIN3, TLR9, SUSD3, IP6K3, COL13A1, EML3, BCL2, NLN, UAP1L1, ZNFX1, PPP1R1B, DNAJC3, TAP2, KCNK9, RAB20, IL12RB1, SLC41A3, ADIPOR2, RIPK4, CTSL, NCF1, RAD50, RAPSN, SLC35D2, CRYBB1, TNS2, ATP6V0E1, BDKRB2, SLC1A3, RCSD1, RHBDF2, ANTXR1, TOB2, OMA1, SQOR, PCOLCE2, MYLIP, FOXO1, TMIE, GLIS3, CMTM6, RIPK1, JAK3, MEF2A, D2HGDH, RAMP2, LHFPL6, FAM114A1, DOK1, SPG21, RAPGEF3, SH3PXD2B, CHEK2, COPZ2, ST8SIA6, TNFAIP3, MOB1A, C4B, KLF2, SLC37A2, ASAH1, NMNAT3, ERRFI1, COL15A1, NFE2L2, OSM, PLCB3, ECHDC3, CRYBA4, SEMA3B, OPLAH, GCNT1, RNPC3, SLC25A43, TGFB2, SLC2A1, SLC29A3, SGPL1, HTRA1, ATOH8, DCLRE1B, ENDOU, ANXA5, RFX2, PRODH, CLIC5, SLC15A4, AKIP1, DRAM1, SEL1L3, FOSL2, LRP5, CRISPLD2, ANXA11, BST2, IL33, RNF186, GPR84, PLEKHO1, CLN5, PDIA4, PYROXD2, GFAP, SLC6A13, TREML2, PTGES, IGF2, MAP3K1, CLEC7A, NAGPA, PRICKLE3, BCL2L11, SCNN1A, PLAU, SAP30, BCO2, CTTNBP2NL, ADRB2, S1PR3, VWA1, PSTPIP2, BTK, GMIP, CALHM6, F3, SIPA1, RCAN2, RCN3, LRRC1, NR4A1, ADORA2B, MYZAP, BMP2K, CYBRD1, KCNK6, TMEM119, SLC14A1, CRIPTO, GSTA3, CNN3, TLR1, CCNG1, DENND1C, ISLR, PON3, WFS1, CCDC3, CASP6, KLF13, FIBIN, TBC1D8B, SLC38A12, ECM1, FURIN, HACD2, HSPA1A, FMO1, CLN3, CTF1, ATP10D, GLI2, GADL1, GADD45G, ADORA3, KANK2, HSPB8, CSRNP1, SLC24A4, ARRDC4, LAMB2, CD300A, HS1BP3, NES, RGL3, MYH9, LAIR1, TNFSF11, TENT5A, CPQ, PDK4, HIF3A, AXL, HGF, SCTR, CHL1, ATP10A, CARD6, RETSAT, ALS2CL, P2RY2, TCIRG1, SKI, P4HA1, CTSB, CRH, PRDX6, SCAMP2, IKZF2, CTSA, IGFBP5, TREM2, ADGRG5, POU2F2, ITGAD, LRP1, SLC2A10, SIRPA, GGT5, VMAC, B4GALT1, PLA2G15, DNAJC1, ATAD2, OSGIN1, MAFF, PLEKHF1, NAT2, PKD2, TMEM52, SLCO2B1, DNASE1L1, SLC38A6, NHLRC3, VCL, HYAL1, TIFA, DHDH, COL5A1, CAPN2, BCL3, LAMC3, MAML2, HSPB2, SLC4A5, EXD1, CGAS, TFCP2L1, CRIP2, TOR4A, AGTRAP, LCAT, TEAD3, EZH1, MAP3K6, CASTOR1, LOXL2, PIK3CD, SSC5D, GBP4, P2RX7, HSPA2, MAN1C1, SEMA3C, RBM46, ARSB, RNH1, TTC7A, SIGLEC5, MYO7A, MCM3, PLEKHF2, MGMT, CMTM3, SLC16A10, PIEZO1, SFRP5, TRIM56, C1QTNF1, FBLIM1
Column: pone.0157754.s005.xlsx-Acute_vs_pEAE-Unnamed_2
Caption: genes upregulated and downregulated in the two mouse EAE models can be found in **S4 Table**  Comparison between gene expression in EAE and pEAE.(XLSX)  Click here for additional data file

Genes (23): EFHD1, NTSR2, MAPT, SEC62, GRIA1, ATP1A2, ELAVL3, DNAJB2, DBP, PLP1, HDAC5, HSPH1, SLAIN1, PEG3, SH3BGR, RANGAP1, STMN4, TYRO3, PLTP, CHGA, HCN2, VSNL1, BCAN
Column: pone.0157754.s005.xlsx-Acute_vs_pEAE-Downregulated_genes
Caption: genes upregulated and downregulated in the two mouse EAE models can be found in **S4 Table**  Comparison between gene expression in EAE and pEAE.(XLSX)  Click here for additional data file

Genes (14): ERBB3, CDKN1C, ITM2A, RND2, MYOC, LPAR1, STMN1, GABRA2, QDPR, CCK, PTPRD, FNBP1, FGFR2, TRIM59
Column: pone.0157754.s005.xlsx-Acute_vs_pEAE-Unnamed_5
Caption: genes upregulated and downregulated in the two mouse EAE models can be found in **S4 Table**  Comparison between gene expression in EAE and pEAE.(XLSX)  Click here for additional data file

Genes (585): TOMM5, HES5, HSPG2, LDLR, GPR176, ENPP6, IGFBP4, CMTM5, KIT, MPZL1, NDUFB6, IL1RAP, MYO16, CDC42EP1, ELOVL7, IGFBP2, SLC34A3, PRICKLE1, ARHGAP33, AQP6, FBXO27, CCP110, H1-0, NT5C3B, POLR2K, TMEM163, EFCAB10, TRNP1, COX7A2, CCDC28B, FBXW7, SPOCK3, WSCD1, ELOVL2, SLC5A11, THBS4, LYNX1, HOXA9, RNF7, SLC6A9, RNF122, KLHL4, CCNYL1, SERF1A, TUBB4A, GPR85, CDH6, FYN, DACT3, ACAT2, FSCN1, RASL10B, EXD2, CDH20, CAMK4, SPAST, RAP1A, ATXN7L3B, TMEM200A, SNCA, COX14, APCDD1, RAPGEF4, BMP2, CHODL, B3GAT1, VLDLR, TMEM141, ETV4, TFRC, PPIL6, MBLAC2, BTBD16, GJB1, ITGB3, BCHE, UST, LYPD1, APLN, ZDHHC14, CHFR, TIMM8B, UBE2V2, DGKK, BARX2, TET1, LMO7, HEYL, SEMA5A, MAGEL2, ERICH6, ADRA1B, MMP15, PCYT2, KLHL5, SHROOM2, SLC30A1, ANKS1B, MYCN, NREP, EHD1, SERINC5, ACYP1, HOXA10, MCF2L, ASIC1, DPY19L1, ATAT1, TMEFF1, TRIM36, IDI1, MGAT4C, UBE2G1, SLC17A6, HS3ST4, RDH11, TMEM151B, GLRX5, NIPA1, MEOX1, SH3TC2, ACSL1, ACYP2, NDNF, GNG4, FA2H, MICALL1, ATP5MF, DNMT3A, TMEM41B, MVK, CTNNBIP1, KIF26A, HAPLN1, SLC25A27, VEGFA, FABP3, ZDHHC15, TM7SF2, ENPP3, NDUFC1, SH3GL3, TMEM97, FGD3, RASGRP2, AIF1L, TTPA, FANCC, ACVR1C, CMPK1, KCNK13, TJAP1, FBLN7, RTN2, PIGQ, SLC71A1, SLCO3A1, ANK3, SELENOW, ZMYND10, HSD17B12, MCF2, EML1, STOX2, THOC7, PGP, NINJ2, HOXD9, NDUFAF2, FGFRL1, HS3ST2, GRM3, SEMA6A, IGF2BP2, SPTSSA, MAP3K10, SLC45A3, BMP4, TMEM121B, ELOVL6, VASH1, MPC2, RNF141, JPH4, MOG, HS3ST1, SLC30A10, AFAP1L1, TMEFF2, DLK2, LPO, GRM5, TMX3, GNG8, SPRYD7, CARTPT, MAG, ELOVL1, PRKAR2B, ACSL3, PIK3C2B, GRAMD2B, MOBP, FAM227B, GNAI1, TOMM40L, THRSP, TPPP, PDZRN3, PRR18, WASF3, SLC35B2, VKORC1L1, PACS2, NRAS, KDR, ATP5ME, TBC1D22B, BAALC, RAP2A, PMVK, PLA2G4A, CD248, SAPCD2, SYTL2, SLC17A7, NTS, GPR17, ENPP2, PDE6D, KIF19, NCAN, SMYD1, RAB37, METRN, GPR26, FKBP1B, KLHL23, FNTB, SCCPDH, PPP1R14A, BTBD17, ARSG, GAS7, ZCCHC17, ZDHHC9, DHCR24, MRPS33, HPCAL4, DOCK10, C1QL3, CCDC13, PVALB, DACT1, TMPRSS5, ASPA, TMEM125, NSDHL, TRAF3, SLC27A4, PCP4, CHN2, SH3D19, CLEC2L, AK7, SST, DLGAP3, COXFA4, ABTB2, SLC13A3, AGPAT4, UQCR11, RXFP1, MAL, SEMA4A, VWA5B2, GALNT13, NRGN, OLIG1, FAM3C, KCNK5, SOX10, KCND2, NEU4, TAFA2, SYT16, MGLL, C1D, NRARP, RNF32, ADO, SBF1, TTR, GRB14, ATP5IF1, GNG13, ATP8B1, NR1D1, CILK1, MAZ, NRSN1, FBN2, TMEM132D, PANK3, PTP4A1, MAP4K4, YPEL2, LRRC10B, USP6NL, HACD1, DCX, H1-4, PLEKHA1, CLIC4, KIF5A, GNG11, H2AJ, FNDC5, BCAS1, RAB9B, GJD2, TMEM229A, SRCIN1, CLDN11, RGS4, MLF1, NEGR1, MYCBPAP, NIPAL4, GRM8, SYNPR, GOLGA7, INSC, NRN1, LDAF1, RGS5, IGSF8, PLEKHG3, PCDH9, ATP10B, STARD4, TSPAN15, NXPE4, PROM1, AACS, TMEM278, CDH10, TSPAN2, ZDHHC2, GLRA2, C1QL1, DZIP1, TEX15, SLC25A1, HSD17B7, CYCS, COX6C, MAGT1, COX7C, ADAMTS2, FREM1, EPHB1, FKBP1A, UQCRH, DMRTB1, GRP, KCTD4, ARC, TRAPPC2, KCNIP3, HTR7, HMGCS1, CISD2, PCDH20, UQCC2, TMEM121, CPOX, PPFIA3, TSPAN17, CXXC4, NID1, PHLDA1, TANGO2, RPA3, LPAR4, KIRREL3, EMID1, SCHIP1, UNC5B, TLCD3B, EBP, NECTIN1, DEPDC1B, S100A16, RASSF10, URM1, ENPP1, PKD1L2, NKAIN2, UNC13A, CHST3, SLC22A8, GAL3ST1, CLRN1, OLFM3, POMGNT1, DESI1, ENOPH1, GJC2, DIRAS1, DHCR7, HDAC9, TSPAN9, VBP1, MZT1, TUBB2B, HOXC10, SMIM13, KCNQ4, PAK5, REEP3, MAP6D1, HMGCS2, HOXD10, SREBF2, HMGCR, RNF138, FABP7, GPR37, LRRN3, SMTNL2, FDPS, EGFL6, TMSB10, CDH15, SECISBP2L, MCAM, RAB40B, PANX2, FOXN2, ATP5F1E, SCD, GSN, CERS2, EPHA10, LRRN1, IDH1, HOXB9, NKD1, BTD, HOXD1, H1-2, PRRG1, MKRN3, UTS2B, STX1A, TGFA, PTN, ADAM19, POLB, PHLDB1, SEMA4D, TTC9B, JOSD2, TLCD3A, COPS9, CLGN, DPYSL5, RMDN3, ZFP41, PRSS35, ACSS2, COL4A1, PRKCZ, KCNQ5, CDK16, PCDH19, CBX6, HSBP1L1, SERP2, TMEM183A, ACSL4, FOXO6, SGK2, KLHL2, EYA2, SGSM2, NTN1, INSIG1, HHIP, GJC3, DCC, NDUFB2, HOXB8, MMP9, TLCD1, COL2A1, NKX2-2, MSMO1, GUCY1A2, DHRS13, FEZ1, TMEM117, SOX1, SOX8, MAGEH1, KY, COPRS, RNASE1, SBK1, CACNG4, IL23A, SQLE, FAM216B, TMEM240, SHISA4, TRIB2, ANO4, SLC4A2, ATP5MG, PRKCQ, PPP1R14C, ELOVL5, PLEKHG1, SLC7A10, ADAM12, NDUFA1, SOX12, CNP, JPH1, DRC12, SRD5A1, CLDN14, NDUFA5, RNPEPL1, ATP5MK, RPL22L1, SLC22A23, MVD, MOB3B, GLTP, CDK5R2, GPR15, CDK2AP1, CENPW, SRSF12, CTXN2, TMCC2, COL11A2, JAM3, TM2D1, PLLP, SC5D, INKA2, NPB, MAL2, TRAK2, TMEM151A, LSS, CDC42EP2, FAR1, BPGM, CTSK, LGR6, SLPI, PRR5L, LDLRAD3, PIGA, ABHD5, PLXNB3, HNRNPDL, KCMF1, CYP51A1, TMEM91, MASP1, VAMP3, SLC25A51, OLIG2, RNF144A, TUBA1A, ITGB4, VIP, RAB33A, CDH11, OPALIN
Column: pone.0157754.s005.xlsx-Acute_vs_pEAE-Unnamed_6
Caption: genes upregulated and downregulated in the two mouse EAE models can be found in **S4 Table**  Comparison between gene expression in EAE and pEAE.(XLSX)  Click here for additional data file

Genes (384): NUBP1, CELF2, FPGS, SHC1, MAP4K1, PFN1, ACSL4, SMC4, ALDH16A1, CIAO2A, CCL20, TNFRSF12A, CLDN7, LMNB1, IQGAP3, DUSP6, MSRB1, CITED2, LTA4H, IGF2R, TOR1B, TUBA1C, MAP2K3, SLC31A1, ETF1, LPCAT2, PLPP5, CASP7, THBS4, RPS12, CST7, IGFBP3, SDC1, DSC2, ADAMTS1, TGFBI, GSAP, FILIP1L, USP1, HOPX, NIPSNAP3B, TES, UPP1, PLA2G2D, PRG4, RARRES2, PTPRO, PSTPIP1, MAPKAPK2, COMT, ARG1, FNDC3B, YBX3, OSTF1, CKAP4, FOLR2, SH2B3, TLR8, NFKB1, ARF6, ARPC5, RPL22, ETS2, RPS24, NPM1, PSME2, APRT, SERBP1, SLC28A2, SLC6A6, ANGPTL4, RIPK3, CXCL9, IL1R2, PRR13, RNF19B, HBEGF, CXCL1, TMEM140, RPL11, TMEM100, FCGR3A, TRB, PTBP1, PA2G4, CKS1B, TPM4, SLC31A2, DYNLT1, KNSTRN, CD36, EIF3C, ENPEP, FMO5, ACP5, RPS2, EHD4, SEC23B, MGAT2, TNFAIP8, TMEM14C, TTK, RPS28, BATF, CAP1, TMOD3, KNG1, GNB1, NOP58, CTSL, SLC7A7, TRADD, B3GALNT1, TENT2, IRGM, SWI5, ATIC, GLRX, ATP6V0E1, C1R, NUSAP1, IFNGR2, CDK1, MYC, IFI44L, CBLB, RACGAP1, SHISA5, DUSP2, COL4A2, NPC2, CCL2, FBL, C6, ICOS, USP3, DUSP11, CD163, CDKN3, RIPOR2, RARS1, CFD, NIPA2, MMP14, DDX39A, CCR1, RTP4, FCRLA, SEC61A1, MANF, ETS1, CFHR1, EDEM2, TXN, SYNGR2, ANP32B, ARPC3, CLEC4A, CCN2, FOS, SLPI, ZC3H7A, ENG, SLC43A2, EGR2, ANXA7, BCL2L12, VCAN, ORM1, STX3, IAH1, PSMB10, BNIP2, FABP5, GMPS, PTPN2, KIF20A, RBPJ, KIF22, CD8A, PLAC8, ADCY4, ABI3, SLCO2A1, TK1, NABP1, SLC30A7, PCLAF, UBD, RNF149, ACTN1, GPX1, CD38, UBE2C, RRM2, CDCA8, RAP1B, FBN1, MCM6, CXCL13, PF4, RPS5, CAPRIN1, NADK, SSR4, LY96, CALU, TMEM123, TPMT, GGTA1, PIEZO1, HEBP1, HMGB2, FAM20C, G0S2, VPS36, KLF10, RPL18, CLEC10A, OLR1, FHL2, SAT1, P4HB, TRIM5, PLD1, CHSY1, ENPP3, MT2A, LYVE1, MMP9, CORO1B, DRAM2, NCK1, CCNB2, PNP, CITED4, SMIM3, MCL1, CNOT6L, FHL3, MKI67, DDX21, LRRFIP1, TFPI2, NMI, TIMP1, SERP1, MAN1A1, FCGR1A, PDLIM4, CDC42EP3, CXCL11, CYRIB, VPS54, CR1L, SMPDL3A, EIF4E2, AK2, METRNL, CXCL10, RPS13, SEC61B, ITGA4, PRDX5, CTSK, CCNL1, BAK1, CD3E, IER3, EGR1, STAT2, TMEM179B, MMP7, MBD2, LDHA, PTTG1, BID, SEMA4A, IGSF6, CIB1, NUDT21, CCNA2, TNC, KRCC1, MCM4, MAP3K3, EMB, LASP1, TUBB, IL18, MAPK1IP1L, RPS19, SPPL2A, FUT4, CAST, IMPDH2, LACTB, NINJ1, ANGPT2, IL1B, HP, GDA, APOL3, SNRPB, MYL12B, RPL15, ZYX, IRF2BPL, ARHGAP15, TNFSF13, COL4A1, ECE1, GMNN, TOP2A, C5AR1, CYTIP, RPL10A, RRM1, RAB27A, PLA2G4A, SIN3B, OGFRL1, JAK2, HNRNPF, PTPN7, PABPC4, CCNB1, CSTB, PTPN12, GM2A, CORO1C, ACSL5, LIMD2, REXO2, MCM2, ESM1, RNF213, CXCR3, CD69, NCAPD2, HNRNPAB, CLEC9A, NUP205, H2AZ1, RBMS1, SINHCAF, CUEDC2, CD3G, SYNCRIP, RNLS, STK17B, IL2RA, PTGS2, RAB13, RPS4X, NAPSA, PAK1IP1, ASS1, ASF1B, RAN, UHRF1, PELI1, KPNA2, LITAF, TAGLN, EHBP1L1, TREX1, IL6R, GLS, NAMPT, ELF1, TALDO1, CKS2, SLC10A3, EEF1B2, LMCD1, RGS1, SNX12, RNASET2, FCGR2A, HSD11B1, RPL41, NIBAN2, JPT1
Column: pone.0157754.s004.xlsx-Acute_vs_pEAE-Upregulated_genes
Caption: lists of different or common genes at all disease stages can be found in **S3 Table**  Comparison between gene expression in MOG EAE and pEAE.(XLSX)  Click here for additional data file

Genes (318): ABCG1, ZC3H12A, USP18, COTL1, ZFP36, PROS1, LOX, IFITM2, IQGAP1, SLC16A3, GCNT2, NCKAP1L, PDPN, UNC93B1, STAT1, CCR5, MCM3, CMTM3, ATP10D, IL33, CTSZ, C3, AKNA, PTPN6, KLHL6, NFKBIA, CYBB, SASH3, LIPA, MVP, SQOR, TSPO, FXYD5, LCN2, ALOX5AP, CLEC7A, IRF9, IER2, RHOJ, TTC7A, DNASE1L1, CD63, GNS, NHLRC3, PABPC1, IRF8, UCP2, ANO6, IKBKE, PLIN3, PYGL, CD68, FGR, ZFP36L2, MKNK2, IFI30, ANXA3, TAP1, HMOX1, MAN2B1, LY6E, PARVG, SRGN, MAP3K6, SLC15A3, NAAA, TGFB1, GUSB, TLR7, GRN, SGK1, PROCR, TGM2, IFITM1, PSD4, IL17RA, ARHGAP9, CTSA, CXCL16, FLI1, CASP4, TAP2, CTSD, EDEM1, CASP1, IL4R, SERPINE1, FGL2, PLBD1, FBLN2, S100A4, LYN, TNFRSF1A, MAFB, LTB, FURIN, CSRNP1, FHOD1, NFKBIZ, STEAP4, HSPB1, C1QA, ANXA4, ITGAM, NFE2L2, PLSCR1, NFATC1, RCSD1, STAT3, NEK6, F13A1, HK2, IL2RG, LGALS3, LSP1, TAGLN2, RAC2, LY86, PLAUR, GPNMB, ARHGAP30, LAPTM5, TYROBP, PYCARD, EMP3, SERPING1, CRIP1, LBP, SLC38A6, TGIF1, ANXA11, MDFIC, TIFAB, TGFBR1, SNAP23, OMA1, S100A11, APOC1, PLEKHO1, TLN1, VIM, RNF125, MRC1, BST1, PSMB8, SPP1, SYK, PTPN18, LCP1, MYOF, TNIP2, PSMB9, ELK3, XDH, S100A9, FLNA, TLR1, CAPG, DPP7, DAPP1, SLC66A3, ARHGAP25, RBP1, C2, FERMT3, SOAT1, RHOH, P2RX4, CSF1R, PLIN2, TLR4, CMTM6, PARP9, PLXNB2, ARL11, CMTM7, ERAP1, MGST1, PLD4, MSN, EIF4EBP1, PTPRJ, CFH, PTPN1, BTG2, MGP, IL13RA1, IRF5, DAB2, P2RY6, RSAD2, B2M, TLE3, BAZ1A, ARHGDIB, ANXA2, RBPMS, EMP1, IFNGR1, GPSM3, HCK, ANPEP, ENTPD1, FN1, SP110, CCL3, TMEM86A, SH2B2, LCK, C1S, DOCK8, SDF2L1, NAGLU, ARPC1B, EZR, TNFRSF14, FUCA1, LHFPL2, MOB1A, CEBPD, FKBP5, GCH1, LGALS3BP, SKAP2, GMFG, GLIPR1, AIF1, INPP5D, APOBEC1, NPL, ABCA1, P2RY2, CD53, MAN2A1, IDH2, PLP2, PLAU, TNFAIP2, POSTN, MAP3K8, PSME1, ADAM8, PXN, OTULINL, TIFA, LILRB4, TNFRSF1B, PTPRC, ST14, CEBPB, STK10, PRKCD, DTX3L, IRF7, MYLIP, CYBA, ICAM1, CD300A, CTSH, SLC7A8, MFSD1, CD14, CORO1A, COL18A1, CD74, LRG1, CSF2RA, TLR3, TBXAS1, ANXA1, VAV1, CYP1B1, RREB1, FCER1G, CTSB, RIN3, SUSD3, CD37, IL18BP, CLIC1, PLEK, DNASE2, PLA1A, PIK3AP1, XBP1, C1QB, CHI3L1, KLF6, MAP3K1, DAP, CD44, RBM3, IL16, IRF1, CFB, SCAMP2, FBLIM1, ITGAL, SCPEP1, LCP2, GBP2, MYD88, IFITM3, VASP, CTSC, JUNB, CTSS, CXCR4, CRYM, RAI14, LYL1, C1QC, NRP1, PTAFR, CP, HCLS1, SLC11A1, BTG1
Column: pone.0157754.s004.xlsx-Acute_vs_pEAE-Unnamed_5
Caption: lists of different or common genes at all disease stages can be found in **S3 Table**  Comparison between gene expression in MOG EAE and pEAE.(XLSX)  Click here for additional data file

Genes (926): ITPR3, STING1, P4HA3, SHMT1, RHOU, SLC2A10, MYZAP, MTR, SLC38A12, ARL4D, CRACR2B, C1QTNF1, LST1, TMEM176B, PML, ADORA3, STEAP3, SMARCD2, AGTRAP, HHEX, LRRC1, PNPLA2, LIPH, RAB29, AMPD3, SLAMF8, C3AR1, MPZ, CRLF2, MAP3K14, VMAC, TFCP2L1, OLFML3, ITPRIPL2, PLCL1, LRRC25, PTGS1, DBI, TNFSF8, HSPB8, IP6K3, PAX6, FCGR1A, OAT, ABCC4, IL6R, ARID5B, DHRS3, BTK, MFNG, IFIT3, HSPB2, ABCC3, P2RX7, SAP30, CD9, FKBP7, TNFSF11, PAWR, COL15A1, MSR1, SFRP4, IGF2, MET, MERTK, MYO1F, WNT9A, GALNT12, GSDMD, DOK1, HACD4, BCAT2, TUFT1, PTTG1IP, TNS1, EPHX1, RPS6KA1, RHPN2, EZH1, IL10RA, TOB2, TENT5A, BIRC3, SLC2A4, STARD8, NRP2, ARHGAP19, DDO, HTR3A, ID3, TMEM106A, PRDX6, VAMP5, STXBP2, PDE3B, KCNK6, SLA, ACKR1, P4HA2, TSC22D4, COX6B2, HVCN1, CTF1, DCLRE1B, GALNS, CLU, ADGRG6, MXRA8, ARL5C, ADAMTS9, TBC1D5, PTX3, HTRA3, CASP12, ITPK1, PRELP, LRRK1, ADAP2, CCL5, GIPR, AGPAT2, PIEZO1, RIDA, HPSE, LYST, SULF1, BMP6, SIPA1, NFAM1, TNS3, IGF1, ITGA5, RTTN, LRRN4CL, CCL19, CRISPLD2, AIM2, ASAH1, GPR157, S100A6, JADE2, SOCS6, MAFF, NUDT6, EVA1C, VWA5A, PRICKLE3, SLC12A7, LEFTY1, GPS2, CLCF1, SLC67A1, ITPKB, ECM1, DPYD, GSTA3, COL23A1, GLIS3, RASL11A, USP53, TMEM176A, FAM107A, TOR4A, ENTREP1, UAP1L1, ALS2CL, SLC25A43, CD80, NAPRT, LAIR1, TMEM154, CDKN1A, ELF4, ANTXR2, PTK2B, MDFI, TBC1D8B, C1QTNF5, LTC4S, MAMDC2, ECHDC3, NCF4, RAMP2, LDHD, CALHM2, FNIP2, CD33, BLNK, HEXA, VAT1, C1QTNF3, D2HGDH, CRIPTO, PON3, TPP1, TNFSF12, TMEM37, MBD4, ATAD2, CRYBB1, ICOSLG, A2M, DNAJC3, PLIN4, FGF2, AMDHD2, FAM114A1, DENND4C, IL3RA, RHBDF2, NCF2, RAD50, VCL, PADI1, TNPO1, COL4A5, SLC7A2, IL10RB, PLXND1, MAOB, VIPR2, TENT5C, MIDEAS, HOGA1, S100A1, IL12RB1, TBC1D2B, HSD3B7, CLEC5A, BDH2, LONRF3, EFEMP2, TSPAN4, GBGT1, AXL, BATF3, BIN2, APLNR, GPR179, PGM5, CGAS, CFLAR, YAP1, RNF186, DCN, ACER2, TLR2, EPHB4, ST6GAL1, APOBR, NAGA, NR4A1, FKBP14, CLN5, WDR62, SLC2A1, LGMN, SKI, CARD9, AKAP13, TMCO4, CALHM6, CMKLR1, RCN3, PNPLA7, RAPSN, MOCOS, MYO1G, RNF144B, PIK3CD, TAPBP, EHD2, ANGPT1, ARRDC2, ADD3, SEMA3C, MTHFD2, ERLIN2, GLUL, CLN3, CD151, TCN2, RENBP, PADI2, MEF2C, TLR6, PCOLCE2, MMP19, FMNL3, COL1A2, DPT, AFF1, HSPA5, GFPT2, B3GNT7, CAVIN1, NLN, HSPA1B, THEMIS2, HEY2, TXNIP, PXYLP1, SAMHD1, SYNM, ETFBKMT, PLEKHF2, PRPS2, ADGRE1, SLC29A3, TLR9, NCF1, SLC25A13, FMO2, HSPA2, ADA, LAMA3, RGS14, SLAMF9, PHYHD1, MYBPC1, NLRP3, TM4SF1, LACC1, PLEKHH2, SLC6A13, MMP11, RCBTB2, BMPR1B, SP100, DHRS1, COL6A3, MRGPRF, PALLD, MLPH, ARRDC4, CCN1, CD48, LCAT, THBS2, TEC, NFYA, ITIH2, BHLHE41, PLCB3, CCDC88B, LMO2, CSF2RB, TOR3A, CDK5RAP3, B3GNT8, CST3, GPR65, IKZF1, WAS, PLA2G5, IGFBP7, CCL8, SH3TC1, SLC39A11, ART3, CCNG1, GPAM, FRRS1, TTC38, PAOX, IRAK2, SYNPO2, BCO2, SGK3, PDGFRL, PRELID2, SLC14A1, SIGLEC5, PM20D1, CASP6, EPSTI1, KIRREL2, TCIRG1, ARSB, IFI35, SSC5D, IRAK3, RETSAT, NQO1, DMP1, SAMSN1, PLXDC1, CXCL12, SDC4, PSTPIP2, SLC37A2, PAPSS2, CCDC3, SREBF1, ERRFI1, KLHL36, JAK3, CDK5RAP2, FZD7, POLR3E, AK3, NLRC3, FOXO1, PDLIM1, FMOD, KANK2, RIGI, CCRL2, FXYD1, LAG3, KLF4, MDC1, PHGDH, SPG21, FIBIN, MLC1, NIBAN1, RIPK4, IRAG2, STOM, NRROS, ACVRL1, C4B, IKZF2, CNR2, LAMC3, NAGPA, PGLYRP1, TAPBPL, PTBP3, SPON1, HGF, CH25H, GGT5, AASS, CASTOR1, CD302, FGD2, FAM167B, POU2F2, MRC2, PPP1R3B, FAM167A, GBP7, SH3PXD2B, SERINC3, NOTCH2, SELENBP1, PLA2G7, PMAIP1, KLF2, GPR160, P4HA1, IL1A, RIPK1, MILR1, ZC3HAV1, AMZ1, FCGR2B, CD22, GBP5, TRAFD1, LY6S, DOK3, SLC25A34, ANKRD13A, ADGRG5, DHDH, PLCB2, FAM180A, HTRA1, ZNFX1, PDK4, HERC6, ATF5, TEP1, FMN1, NAALAD2, ANXA5, S1PR3, TGFB2, ITIH5, PLA2G3, FLNC, PRSS23, CYSLTR1, RUNX1, MUC1, GAB2, FREM3, PPL, VCAM1, RNPEP, GNA15, TRIM47, RAB32, PPP1R18, PRRX2, CRH, ACSF2, RFLNB, TEAD3, CNN3, SH3BP2, TGFBR2, MAPKAPK3, TRPV4, CD274, KCNK9, GALNT7, SLC15A4, CPNE3, SLC43A3, SNX20, ARAP1, CD84, ADRB2, GLI2, COL13A1, PER2, SORBS2, ARRDC1, PRCP, LPXN, IL36R, KLF13, RASAL3, RCAN2, ADAMTSL1, CTSO, RGL3, ACSS3, C4A, KLF15, SEL1L3, GRAP, LPCAT1, NAT2, CD109, OSGIN1, LRP1, CLK1, PER1, PARP4, ABCG2, PLXNC1, ZFAND4, ATOH8, HAVCR2, SEC24D, CD86, ITGAX, BCL6, LHFPL6, AEBP1, GJB6, CX3CR1, CDH19, SCTR, P3H2, MEF2A, CHST11, HIF3A, SLC37A1, SORBS1, AGMO, BST2, SFPQ, IFIH1, ANKS1A, PDLIM4, SLC24A4, PPP1R14B, SUCLG2, DRAM1, TRIB1, IFIT2, FAM111A, MR1, ADCY7, CPQ, SGPL1, LAMB2, FAS, RINL, HPGD, CARD6, STK32A, IFIT1, NES, CD180, PI16, GBP4, TIPE2, GPT2, HELZ2, DGKA, USP2, CNDP2, MAN1C1, ECM2, ASPG, LAT2, SLC22A4, CLIC5, PIK3R6, AGER, BDKRB2, GCNT1, GADL1, ITGB2, GALNT15, AGT, MMP12, CRYBA4, MPEG1, MLXIP, VAMP8, NLRC5, DNAAF3, HHATL, S100A8, ALDH6A1, SLC1A5, LRRC9, SLC44A2, SIRPA, PTGES, NMNAT3, OSMR, GSTK1, CRTAP, IGDCC3, ENDOU, LY9, HSPA1A, OSM, NET1, IL21R, APOD, SLC8B1, LILRB3, B4GALT1, ILDR2, BCL2L11, RAPGEF3, ANO1, MYH9, SLC35D2, CCHCR1, PARP14, SSH2, EDN1, SOX9, HPGDS, RNPC3, HFE, PTPN22, CTSL, TMIE, TMEM119, XAF1, MAFK, FMO1, AMOTL2, STARD13, DNAJC1, SEMA3B, ABCA9, MYLK, CCDC102A, PAQR5, PAMR1, BCL3, TMEM144, CEBPG, EXD1, RNASE4, PDCD1, TREML2, TNS2, ABHD15, APBB1IP, ITPRIPL1, PLEKHA4, ID4, IRGM, TFPI, RFX2, TRIM56, SLC2A9, FES, RAB3D, LPIN3, BGN, PBXIP1, CRLF1, MAF, TNFAIP3, RNH1, FYB1, MYO7A, PARP3, HLX, COL5A1, HYAL1, ZFP36L1, PXMP2, F3, ATP10A, STAT6, PKD2, CRELD2, EML3, GLIPR2, CHEK2, TPCN2, LTBR, HS1BP3, CD34, SOCS3, GADD45G, GGTA1, RAB3IL1, SULT1A1, SCNN1A, SCARA3, SUN2, SIGLEC1, ZBTB42, IL6ST, ATP11A, SLC4A5, CAPN2, PYROXD2, PIK3CG, GPX3, TEX11, IQGAP2, GOLM1, COL16A1, LRRC8A, MICAL1, CSF3R, HEXB, MID1, ST8SIA6, SERPINB9, NUAK2, BMP2K, NXN, SMAD6, BAMBI, PDIA4, GBP1, FOSL2, CSF1, ARHGEF37, WFS1, COPZ2, DAAM2, HDC, TRPV2, EFEMP1, MS4A7, EYA4, TEAD1, ACACB, RASA4, KCNS1, PLCE1, RAB20, DOCK2, GALM, VWF, CASP8, AKIP1, COQ8B, PPP1R1B, DNM2, CD52, CHL1, SLC41A3, APOE, SLC5A5, DENND1C, ADAM15, PLA2G15, AHNAK, CRIP2, CTTNBP2NL, GMIP, STAB1, CCN5, MCOLN3, DUSP1, LRP5, ID1, SLC16A10, ADORA2B, RBM46, SLC1A3, CD300LB, LGALS9, DNA2, INCA1, AOX1, ADIPOR2, GBP3, SPRR1A, ATP6V0E1, COLEC12, ABHD14B, EIF2AK2, PALD1, LUM, TMEM52, LRRC3, STRA6, TICAM1, TMC6, CREG1, UCMA, PARP10, MLXIPL, NUPR1, OGDHL, CCL4, TREM2, HS3ST3B1, LRGUK, SNAI2, HCST, SELPLG, LXN, IL1R1, TNFRSF11A, LOXL2, NBL1, STON1, UBA7, ZBTB16, MAPK4, PPARG, TXLNB, SLC39A14, ITGAD, LPAR5, EBI3, GIMAP4, MAP7, UBE2L6, MFSD11, PLCG2, PLEKHF1, CXCL14, MGMT, VWA1, KLRG2, GPR84, PIK3R5, BCL2, GFAP, NT5DC1, SFRP5, GBP6, ATP6V0D2, ITM2C, ZMYND15, CAMK1, DDR2, ASB10, SLCO2B1, TRIM25, ATF3, CYBRD1, TCEA3, ADAMTSL3, CDO1, ISLR, SUMF1, TRIM14, CYTH4, AHR, CEBPA, ITGB5, WDFY4, ITGB7, PLSCR2, NEURL3, H6PD, JCHAIN, SLC25A24, KYAT3, LPL, MAML2, OPLAH, MN1, MYO1C, SVIL, ETNPPL, TCAF2, SLC16A2, CAPN3, SOWAHC, SPI1, FARP1, PRODH, HACD2, PARP12, DMPK, FAM20A, TGFBR3, SAMD9L, ANTXR1, TRIM21, IRAK4, DCXR, MAN2B2, RIN2, PLSCR4, GSTP1, ECEL1, DDIT4, IGFBP5, RORC
Column: pone.0157754.s004.xlsx-Acute_vs_pEAE-Unnamed_6
Caption: lists of different or common genes at all disease stages can be found in **S3 Table**  Comparison between gene expression in MOG EAE and pEAE.(XLSX)  Click here for additional data file

Paper: PMC4927105 (part 1 of 3)
